Paper: PMC10589096
Gene lists read by software from the paper's tables and supplementary files (Rummagene). Names were converted to human gene symbols, whatever the organism studied; row order is not kept.

Column: 41388_2023_Article_2838.nxml--GeneGene
Caption: Global RNAseq studies have identified multiple splicing targets for ESRP**1**  Some ESRP1/ESRP2 regulated splice events detected in prostate cancer cellsADAM15MINK1MYO1BNUMBMLPHMYH10RPS24TUFT1DOCK7ARFGAP2ENAHFN1FLNBMAP3K7
Genes (14): MAP3K7, TUFT1, ARFGAP2, DOCK7, MYH10, FN1, ENAH, FLNB, MINK1, ADAM15, RPS24, MLPH, NUMB, MYO1B
